Source: Rummagene, which extracts columns of genes from supplementary tables. Genes are given as human symbols even where the study used another organism, and not in the table's order.

Genes (7): C4A, C4B, CILP, CRTAP, CYP21A2, NOTCH4, TUBB
Column: 12672_2025_Article_3579.nxml-Table_1-Gene

Paper: PMC12480330
